Paper: PMC6106880
Gene lists read by software from the paper's tables and supplementary files (Rummagene). Names were converted to human gene symbols, whatever the organism studied; row order is not kept.

Column: 13018_2018_Article_914.nxml--Gene_title
Caption: using the E-method developed by Roche (https://lifescience.roche.com). Primer and probes are shown in Table **2**  Primer and probesACANCOL1A1COL2A1FOXF1KRT18ATP5FB1*RPL13A*
Genes (5): ACAN, COL1A1, COL2A1, FOXF1, KRT18
